Paper: PMC9922262
Source: Rummagene, which extracts columns of genes from supplementary tables. Genes are given as human symbols even where the study used another organism, and not in the table's order.

Column: 41598_2023_29719_MOESM4_ESM.xls-Sheet1-gene
Caption: samples according to the criteria (log fold change > 1, FDR < 0.05, Table **S3**)  Supplementary Table S3
Genes (84): CFAP95, COL4A3, PSCA, STMN2, CRYM, CGB5, ATP13A4, PNPLA7, SFTPC, CD207, SCGB3A1, GSTA2, CDKL2, APOA1, GOLGA8B, TFF1, SCGB2A1, MMP3, NPY, SLC14A2, ZDHHC11B, MUC6, MS4A15, EPS8L3, GGTLC1, CYP2A6, CYP24A1, BEX1, CYP2B6, H4C5, GLB1L3, CALB2, SFTPD, ASCL1, PEBP4, PGC, DDC, AFP, LAMC2, SCGN, PCSK2, KLK7, SNAP25, INSM1, PRSS2, KLK5, PIGR, PLA2G1B, CNMD, IGFBP1, FLNC, VEGFD, ZNF385B, IL1A, SCGB3A2, PENK, THBS4, CALB1, ARL14, KLK6, RSPO3, CDA, AKAP12, SERPIND1, RNASE7, PRSS1, ZNF117, CRCT1, CYP4B1, C16orf89, TCN1, TAC4, DIRAS3, BTNL9, CACNA2D2, AGER, PAX7, SLC16A11, SUSD2, LRRK2, IGFL1, ZMAT1, SACK1A, CHIA

Column: 41598_2023_29719_MOESM2_ESM.xls-Sheet1-Cuproptosis
Caption: details of the association between cuproptosis-related lncRNAs and cuproptosis genes are shown in Table **S1**  Supplementary Table S1
Genes (14): LIAS, ATP7A, FDX1, PDHB, GLS, LIPT2, GCSH, MTF1, NFE2L2, DBT, CDKN2A, LIPT1, NLRP3, DLD
